Paper: PMC12554422
Gene lists read by software from the paper's tables and supplementary files (Rummagene). Names were converted to human gene symbols, whatever the organism studied; row order is not kept.

Column: JAH3-14-e042144.nxml-Table_2-Abbreviations
Genes (20): PGLYRP1, VEGFD, TGFA, IGFBP1, IL36R, LPL, CRP, CNTN1, IL6, TNFRSF10A, SPON2, IL10RB, GDF15, FGF21, TNFSF11, AXL, CCL23, IL2RA, THBS2, AMBP

Column: JAH3-14-e042144.nxml-Table_3-Abbreviations
Genes (17): AMBP, CNTN1, FGF21, IL36R, IL2RA, AXL, CCL23, LPL, TNFRSF10A, VEGFD, CRP, IGFBP1, PGLYRP1, TNFSF11, IL10RB, THBS2, GDF15

Column: JAH3-14-e042144.nxml-Table_5-Abbreviations
Genes (14): AMBP, FABP2, DCN, SERPINA12, IL10RB, MB, IL6R, CSF1, CDCP1, TEK, TNFRSF9, TNFSF10, AGRP, HAVCR1

Column: JAH3-14-e042144.nxml-Table_6-Abbreviations
Genes (9): GDF15, CCL23, IL6R, FGF21, MB, TNFSF11, CSF1, PGLYRP1, AGRP

Column: JAH3-14-e042144-s001.pdf-1-Unnamed_1
Genes (44): KITLG, PTX3, PGF, IL4R, VSIG2, TNFRSF10A, CD84, HAVCR1, BMP6, MERTK, SERPINA12, IL36R, SORT1, ANGPT1, AMBP, THBS2, IL27, SRC, OLR1, IL17D, TEK, IDUA, IL18, STK4, PDGFB, XCL1, SOD2, DECR1, REN, TF, BOC, FGF23, PRELP, ADAMTS13, IL16, SPON2, CTRC, CEACAM8, ADM, TNFRSF11A, GLO1, CD40LG, TNFRSF10B, PRSS27

Column: JAH3-14-e042144-s001.pdf-2-PSGL1
Genes (51): TGM2, DCN, PRSS8, IKBKG, CD4, IL17RA, CCL17, CCL24, LEP, GDF2, PARP1, MMP12, MMP9, NOTCH3, MMP7, CTSL, ACE2, IL2RA, AGRP, CA5A, TNFRSF14, ALCAM, EPHB4, TNFRSF13B, CD163, HAO1, TFPI, TNFRSF1B, LTBR, SELE, TREML2, CDH5, VEGFD, CNTN1, TIMP4, LPL, ITGB1BP2, CSTB, HSPG2, THPO, FABP2, HBEGF, MARCO, DKK1, ITGB2, GDF15, FABP4, TNFRSF10C, GRN, SELP, PDCD1LG2

Column: JAH3-14-e042144-s001.pdf-8-Unnamed_0; JAH3-14-e042144-s001.pdf-21-Unnamed_0; JAH3-14-e042144-s001.pdf-34-Unnamed_0; JAH3-14-e042144-s001.pdf-47-Unnamed_0; JAH3-14-e042144-s001.pdf-60-Unnamed_0; and 9 more
Genes (33): IL4R, IL18, IL36R, BMP6, ADM, TF, TNFRSF10A, ANGPT1, TNFRSF10B, DECR1, CD40LG, IL17D, SERPINA12, TNFRSF11A, PRSS27, REN, KITLG, BOC, SRC, IDUA, ADAMTS13, CTRC, IL27, CD84, GLO1, OLR1, STK4, FGF23, SPON2, TEK, PGF, PDGFB, SOD2

Column: JAH3-14-e042144-s001.pdf-9-MERTK; JAH3-14-e042144-s001.pdf-22-MERTK; JAH3-14-e042144-s001.pdf-35-MERTK; JAH3-14-e042144-s001.pdf-48-MERTK; JAH3-14-e042144-s001.pdf-61-MERTK; and 9 more
Genes (38): LPL, MMP7, HAVCR1, TNFRSF13B, CCL17, ACE2, IL16, ITGB1BP2, VSIG2, THPO, IKBKG, VEGFD, PTX3, PRELP, CTSL, CD4, MARCO, SORT1, SELPLG, CA5A, GDF2, LEP, FABP2, DCN, TNFRSF14, XCL1, PDCD1LG2, HBEGF, PARP1, TGM2, HAO1, MMP12, THBS2, AMBP, AGRP, CEACAM8, DKK1, PRSS8

Column: JAH3-14-e042144-s001.pdf-10-ITGB2; JAH3-14-e042144-s001.pdf-23-ITGB2; JAH3-14-e042144-s001.pdf-36-ITGB2; JAH3-14-e042144-s001.pdf-49-ITGB2; JAH3-14-e042144-s001.pdf-62-ITGB2; and 9 more
Genes (39): CCL24, CD163, CXCL16, SELP, CDH5, IL2RA, FAS, GRN, LTBR, FABP4, EPHB4, EPCAM, TIMP4, NOTCH3, PCSK9, DLK1, GDF15, RETN, CSTB, HSPG2, ANPEP, IL17RA, TFPI, IGFBP1, GP6, ALCAM, MMP2, TREML2, AXL, TNFSF13B, MB, SELE, CHIT1, IL6R, MMP9, TNFRSF10C, MPO, CNTN1, TNFRSF1B

Column: JAH3-14-e042144-s001.pdf-11-UPAR; JAH3-14-e042144-s001.pdf-24-UPAR; JAH3-14-e042144-s001.pdf-37-UPAR; JAH3-14-e042144-s001.pdf-50-UPAR; JAH3-14-e042144-s001.pdf-63-UPAR; and 9 more
Genes (41): CPB1, CTSZ, PGLYRP1, PDGFA, CCL16, CPA1, VEGFA, CCL2, RARRES2, CHI3L1, VWF, CCL7, TNFRSF11B, CXCL8, EGFR, PLAT, KLK6, IGFBP2, COL1A1, F11R, CXCL11, CASP3, CD244, SCGB3A2, PECAM1, LGALS4, CD93, PON3, IL18BP, CD8A, TNFRSF1A, SPP1, SIRPA, IL6, CCL15, IL7, ICAM2, MMP3, MEPE, CDCP1, IGFBP7

Column: JAH3-14-e042144-s001.pdf-12-AXIN1; JAH3-14-e042144-s001.pdf-25-AXIN1; JAH3-14-e042144-s001.pdf-38-AXIN1; JAH3-14-e042144-s001.pdf-51-AXIN1; JAH3-14-e042144-s001.pdf-64-AXIN1; and 9 more
Genes (42): IL15RA, FLT3LG, SIRT2, CXCL1, TNFSF14, TNF, CXCL6, CCL4, CXCL5, CD5, TNFRSF9, TGFA, S100A12, CD6, CST5, IL18R1, CCL25, OSM, CX3CL1, LIFR, HGF, TNFSF11, CD40, CXCL10, DNER, CCL3, CCL19, CXCL9, TNFSF10, IL12B, FGF21, MMP1, IFNG, IL10, CCL11, IL10RB, CCL23, MMP10, FGF19, CASP8, CCL28, CD274

Column: JAH3-14-e042144-s001.pdf-15-PGF; JAH3-14-e042144-s001.pdf-28-PGF; JAH3-14-e042144-s001.pdf-41-PGF; JAH3-14-e042144-s001.pdf-54-PGF; JAH3-14-e042144-s001.pdf-67-PGF; and 9 more
Genes (35): KITLG, SOD2, ADAMTS13, STK4, TEK, THBS2, SPON2, PRSS27, IL4R, AMBP, FGF23, IL36R, PDGFB, MERTK, IL27, IL17D, SRC, TNFRSF11A, CD84, IDUA, CTRC, IL18, VSIG2, TF, HAVCR1, PRELP, TNFRSF10A, DECR1, OLR1, TNFRSF10B, XCL1, REN, GLO1, BOC, SERPINA12

Column: JAH3-14-e042144-s001.pdf-16-IL16; JAH3-14-e042144-s001.pdf-29-IL16; JAH3-14-e042144-s001.pdf-42-IL16; JAH3-14-e042144-s001.pdf-55-IL16; JAH3-14-e042144-s001.pdf-68-IL16; and 9 more
Genes (40): MMP7, TNFRSF1B, PRSS8, MMP9, SORT1, EPHB4, ITGB2, PTX3, HAO1, AGRP, TGM2, DKK1, ALCAM, CEACAM8, CA5A, SELP, CSTB, CTSL, ITGB1BP2, CD4, TNFRSF14, DCN, FABP2, MMP12, GDF2, MARCO, CCL17, ACE2, IL2RA, SELPLG, VEGFD, LPL, TNFRSF13B, IKBKG, LEP, PDCD1LG2, THPO, PARP1, IL17RA, HBEGF

Column: JAH3-14-e042144-s001.pdf-17-CD163; JAH3-14-e042144-s001.pdf-30-CD163; JAH3-14-e042144-s001.pdf-43-CD163; JAH3-14-e042144-s001.pdf-56-CD163; JAH3-14-e042144-s001.pdf-69-CD163; and 9 more
Genes (38): TNFRSF10C, IL6R, GP6, CCL24, GRN, AXL, TFPI, DLK1, LGALS4, RETN, HSPG2, CPA1, ANPEP, SIRPA, PLAUR, CCL15, MPO, IGFBP1, FABP4, CXCL16, EPCAM, MB, NOTCH3, MMP2, CDH5, GDF15, CHIT1, TIMP4, SPP1, F11R, PGLYRP1, LTBR, FAS, PCSK9, CNTN1, SELE, TNFSF13B, TREML2

Column: JAH3-14-e042144-s001.pdf-18-CASP3; JAH3-14-e042144-s001.pdf-31-CASP3; JAH3-14-e042144-s001.pdf-44-CASP3; JAH3-14-e042144-s001.pdf-57-CASP3; JAH3-14-e042144-s001.pdf-70-CASP3; and 9 more
Genes (42): IL6, RARRES2, CCL7, CPB1, ICAM2, TNFRSF1A, CD244, PLAT, IL7, VEGFA, MMP3, IL18BP, IGFBP2, CXCL1, CCL16, CCL4, OSM, KLK6, MEPE, CD93, VWF, IGFBP7, EGFR, CHI3L1, CXCL9, CXCL11, CDCP1, CD6, SCGB3A2, CD8A, PDGFA, TNFSF10, CTSZ, CXCL8, PON3, TGFA, PECAM1, COL1A1, CCL2, CST5, TNFRSF11B, AXIN1

Column: JAH3-14-e042144-s001.pdf-19-MCP4; JAH3-14-e042144-s001.pdf-32-MCP4; JAH3-14-e042144-s001.pdf-45-MCP4; JAH3-14-e042144-s001.pdf-58-MCP4; JAH3-14-e042144-s001.pdf-71-MCP4; and 9 more
Genes (41): CSF1, FGF21, TNFSF12, CD40, CD5, CXCL5, IL10, CCL23, IFNG, LTA, CASP8, MMP10, CCL11, CD274, SULT1A1, IL15RA, ADA, CCL3, CCL20, DNER, SIRT2, S100A12, CCL19, TNFSF14, CXCL6, CXCL10, CCL25, IL18R1, FLT3LG, FGF19, CX3CL1, LIFR, TNF, IL10RB, MMP1, CCL28, TNFSF11, IL12B, HGF, TNFRSF9, STAMBP

Column: JAH3-14-e042144-s001.pdf-190-Abbreviations; JAH3-14-e042144-s001.pdf-396-Abbreviations
Genes (34): KITLG, TNFRSF10B, CD84, SOD2, SRC, OLR1, PGF, ADM, TF, GLO1, SERPINA12, IDUA, PRSS27, ADAMTS13, ANGPT1, TNFRSF11A, TEK, IL36R, DECR1, CD40LG, BMP6, TNFRSF10A, STK4, FGF23, REN, IL27, SPON2, IL4R, PDGFB, IL17D, IL18, BOC, CTRC, MERTK

Column: JAH3-14-e042144-s001.pdf-191-KIM1; JAH3-14-e042144-s001.pdf-397-KIM1
Genes (38): CTSL, LEP, IKBKG, ITGB2, ITGB1BP2, MMP7, HAO1, TNFRSF14, PRSS8, THPO, FABP2, SORT1, LPL, PDCD1LG2, PARP1, CCL17, MARCO, PRELP, CD4, TNFRSF13B, CEACAM8, TGM2, XCL1, SELPLG, AGRP, GDF2, IL16, MMP12, DKK1, VSIG2, THBS2, ACE2, HBEGF, CA5A, DCN, AMBP, PTX3, VEGFD

Column: JAH3-14-e042144-s001.pdf-192-IL17RA; JAH3-14-e042144-s001.pdf-398-IL17RA
Genes (39): CXCL16, CNTN1, CCL24, MMP2, TIMP4, RETN, LTBR, EPCAM, FAS, CHIT1, MPO, IL2RA, CD163, MB, MMP9, TNFRSF10C, CSTB, GP6, TFPI, TREML2, GRN, PLAUR, NOTCH3, GDF15, AXL, PCSK9, IL6R, DLK1, ANPEP, EPHB4, SELE, TNFSF13B, SELP, ALCAM, TNFRSF1B, IGFBP1, HSPG2, FABP4, CDH5

Column: JAH3-14-e042144-s001.pdf-193-OPN; JAH3-14-e042144-s001.pdf-399-OPN
Genes (41): CCL16, PON3, IGFBP7, PDGFA, CASP3, F11R, VEGFA, PECAM1, IL6, CDCP1, MEPE, RARRES2, ICAM2, TNFRSF1A, COL1A1, AXIN1, SCGB3A2, IL18BP, CD8A, CD244, EGFR, IGFBP2, CXCL11, CCL15, CPB1, LGALS4, CTSZ, CD93, CCL7, IL7, CCL2, PLAT, KLK6, MMP3, CHI3L1, VWF, SIRPA, PGLYRP1, CXCL8, CPA1, TNFRSF11B

Column: JAH3-14-e042144-s001.pdf-194-TRAIL; JAH3-14-e042144-s001.pdf-400-TRAIL
Genes (41): CXCL9, CXCL5, TNF, TNFSF11, FLT3LG, MMP1, S100A12, DNER, TNFSF14, CASP8, CD6, CST5, CCL23, CXCL6, FGF19, TGFA, MMP10, CCL19, CXCL10, CD5, CCL11, TNFRSF9, CCL4, LIFR, OSM, CX3CL1, CXCL1, IL10RB, HGF, IFNG, IL12B, CCL25, IL10, SIRT2, CD40, IL18R1, FGF21, CCL3, CD274, IL15RA, CCL28

Column: JAH3-14-e042144-s001.pdf-195-TWEAK; JAH3-14-e042144-s001.pdf-401-TWEAK
Genes (6): ADA, SULT1A1, CSF1, STAMBP, CCL20, LTA

Column: JAH3-14-e042144-s001.pdf-204-Unnamed_0; JAH3-14-e042144-s001.pdf-212-Unnamed_0; JAH3-14-e042144-s001.pdf-220-Unnamed_0; JAH3-14-e042144-s001.pdf-228-Unnamed_0; JAH3-14-e042144-s001.pdf-236-Unnamed_0; and 18 more
Genes (54): BOC, TF, IL16, SRC, TEK, PTX3, MERTK, TNFRSF11A, IL17D, ADAMTS13, IDUA, SELPLG, HBEGF, MMP7, STK4, DKK1, GLO1, TNFRSF10A, SOD2, XCL1, BMP6, CD40LG, SERPINA12, IL18, AMBP, ADM, CCL17, OLR1, ITGB1BP2, KITLG, VSIG2, CTRC, IL36R, PRELP, PRSS27, PRSS8, FGF23, TNFRSF10B, DCN, PDGFB, SPON2, LPL, SORT1, ANGPT1, AGRP, CD84, THBS2, HAVCR1, PGF, IL27, REN, IL4R, CEACAM8, DECR1

Column: JAH3-14-e042144-s001.pdf-205-GDF2; JAH3-14-e042144-s001.pdf-213-GDF2; JAH3-14-e042144-s001.pdf-221-GDF2; JAH3-14-e042144-s001.pdf-229-GDF2; JAH3-14-e042144-s001.pdf-237-GDF2; and 19 more
Genes (59): CSTB, ACE2, EPHB4, NOTCH3, ANPEP, SPP1, MPO, HSPG2, MMP12, MARCO, CA5A, GP6, MB, CD4, LTBR, TIMP4, ITGB2, FABP2, CXCL16, IL17RA, TGM2, IL2RA, AXL, GRN, TNFRSF14, FABP4, GDF15, CCL24, MMP2, TNFRSF1B, PARP1, IGFBP1, SELP, EPCAM, LEP, CDH5, IKBKG, PDCD1LG2, IL6R, TFPI, FAS, RETN, PCSK9, TREML2, CTSL, CHIT1, VEGFD, CD163, TNFRSF10C, THPO, TNFRSF13B, MMP9, HAO1, DLK1, PLAUR, TNFSF13B, SELE, ALCAM, CNTN1

Column: JAH3-14-e042144-s001.pdf-206-PGLYRP1; JAH3-14-e042144-s001.pdf-214-PGLYRP1; JAH3-14-e042144-s001.pdf-222-PGLYRP1; JAH3-14-e042144-s001.pdf-230-PGLYRP1; JAH3-14-e042144-s001.pdf-238-PGLYRP1; and 19 more
Genes (64): TNFSF14, IGFBP2, ICAM2, IL10, COL1A1, CCL4, LIFR, AXIN1, CD8A, CST5, CCL15, CXCL11, IGFBP7, IL18BP, CASP3, IL12B, KLK6, CD6, OSM, IL18R1, SCGB3A2, VEGFA, CCL11, TNFRSF11B, CCL19, PLAT, CTSZ, TNFSF11, CHI3L1, MMP1, VWF, F11R, TNFRSF1A, EGFR, CPB1, CXCL1, CXCL5, CDCP1, CD93, MMP3, IL7, IL6, RARRES2, HGF, MEPE, PON3, CPA1, IL10RB, PECAM1, CCL16, SIRPA, CXCL9, PDGFA, IL15RA, CCL2, FGF21, CD274, CCL7, LGALS4, CXCL8, MMP10, TGFA, TNFSF10, CD244

Column: JAH3-14-e042144-s001.pdf-208-ADM; JAH3-14-e042144-s001.pdf-216-ADM; JAH3-14-e042144-s001.pdf-224-ADM; JAH3-14-e042144-s001.pdf-232-ADM; JAH3-14-e042144-s001.pdf-240-ADM; and 19 more
Genes (57): DECR1, SELPLG, GLO1, CEACAM8, MERTK, HBEGF, ACE2, PRSS27, IL18, TNFRSF10A, HAVCR1, PGF, GDF2, VSIG2, IDUA, MMP7, SERPINA12, FABP2, MARCO, CD84, AGRP, PRSS8, ADAMTS13, CCL17, IL4R, BOC, IL16, SOD2, PRELP, IL36R, TEK, ITGB1BP2, REN, SORT1, LPL, PTX3, OLR1, CD40LG, FGF23, TF, IL27, SRC, KITLG, XCL1, CTRC, MMP12, STK4, AMBP, IL17D, SPON2, TNFRSF11A, THBS2, TNFRSF10B, PDGFB, DCN, THPO, DKK1

Column: JAH3-14-e042144-s001.pdf-209-PDL2; JAH3-14-e042144-s001.pdf-217-PDL2; JAH3-14-e042144-s001.pdf-225-PDL2; JAH3-14-e042144-s001.pdf-233-PDL2; JAH3-14-e042144-s001.pdf-241-PDL2; and 19 more
Genes (59): MPO, ANPEP, CHIT1, EPCAM, MMP9, PCSK9, CSTB, HSPG2, GP6, IL6R, CA5A, SIRPA, PGLYRP1, CD4, TNFRSF14, GDF15, TNFSF13B, CCL15, VEGFD, CD163, LEP, TGM2, LTBR, TFPI, CNTN1, CCL24, LGALS4, TNFRSF1B, MMP2, SELP, HAO1, FABP4, IL2RA, IL17RA, IKBKG, SELE, F11R, FAS, RETN, CDH5, AXL, MB, TNFRSF10C, TNFRSF13B, PARP1, CTSL, CXCL16, GRN, ALCAM, IGFBP1, TIMP4, PLAUR, TREML2, CPA1, EPHB4, SPP1, DLK1, NOTCH3, ITGB2

Column: JAH3-14-e042144-s001.pdf-210-CASP3; JAH3-14-e042144-s001.pdf-218-CASP3; JAH3-14-e042144-s001.pdf-226-CASP3; JAH3-14-e042144-s001.pdf-234-CASP3; JAH3-14-e042144-s001.pdf-242-CASP3; and 19 more
Genes (65): ICAM2, CXCL1, CXCL8, VWF, CXCL11, TNFSF14, IL12B, CCL16, MMP1, CXCL6, CD8A, TNFRSF1A, CD244, MEPE, KLK6, VEGFA, MMP10, IL6, LIFR, TNFSF10, CPB1, CCL23, CTSZ, CCL2, TNFSF11, IL18BP, COL1A1, CD6, HGF, PDGFA, CXCL10, TNF, CHI3L1, IL10RB, PON3, OSM, IL18R1, CCL4, CCL7, IL10, TNFRSF11B, MMP3, IL7, AXIN1, CDCP1, CXCL9, CST5, CD93, CD5, SCGB3A2, RARRES2, FGF21, CCL11, IGFBP2, CXCL5, PECAM1, CCL3, IGFBP7, TGFA, PLAT, FLT3LG, IL15RA, CD274, CCL19, EGFR

Column: JAH3-14-e042144-s001.pdf-364-BMP6
Genes (53): SPON2, AMBP, ANGPT1, CD84, IL16, TNFRSF11A, BOC, MMP7, IL18, ADAMTS13, PTX3, TF, HAVCR1, VSIG2, AGRP, DECR1, TNFRSF10B, TNFRSF10A, GLO1, CTRC, IDUA, PRSS27, REN, MERTK, IL36R, SOD2, PRSS8, CEACAM8, IL4R, CCL17, DCN, THBS2, ITGB1BP2, ADM, OLR1, IL27, LPL, DKK1, PGF, HBEGF, STK4, KITLG, XCL1, PRELP, PDGFB, TEK, CD40LG, IL17D, SORT1, SRC, FGF23, SELPLG, SERPINA12
